Gene lists read by software from the paper's tables and supplementary files (Rummagene). Names were converted to human gene symbols, whatever the organism studied; row order is not kept.

Genes (6): DMP1, BGLAP, VEGFA, GAPDH, BMP2, DSPP
Column: mmr-13-05-3747.nxml--Gene
Caption: iCycler (BioRad Laboratories, Inc.). For PCR amplification, specific primers were used, as indicated in **Table I**  Reverse transcription-quantitative polymerase chain reaction primersBMP2VEGFALPOCNDSPPDMP1GAPDH

Paper: PMC4838134
